Paper: PMC11675613
Source: Rummagene, which extracts columns of genes from supplementary tables. Genes are given as human symbols even where the study used another organism, and not in the table's order.

Column: genes-15-01502.nxml-Table_1-Proteins_that_CXCL10_Interacts_with
Genes (10): CCL11, CCL13, CCL21, CCR5, CXCL11, CXCL9, CXCR3, PF4, PF4V1, PPBP

Column: genes-15-01502.nxml-Table_2-Proteins_that_SCGN_Interacts_with
Genes (10): ARFGAP2, CHGA, CROCC, DDAH2, DOC2A, KIF5B, MLF2, SNAP23, SNAP25, TAC1

Column: genes-15-01502.nxml-Table_3-Proteins_that_H2BC5_Interacts_with
Genes (10): CENPA, H2AC18, H2AC6, H2AC7, H2AC8, H2AJ, H2BC4, H2BC9, H3C13, H4C6
